Paper: PMC6105679
Gene lists read by software from the paper's tables and supplementary files (Rummagene). Names were converted to human gene symbols, whatever the organism studied; row order is not kept.

Column: 41467_2018_5548_MOESM7_ESM.xls-Sequences_of_PCR_primers-Supplementary_5_Sequences_of_PCR_primers_used_in_the_study
Caption: First Strand cDNA Synthesis Kit (Thermo). Quantitative real-time PCR (qRT-PCR) was performed using a 7**5**  Supplementary Data 5
Genes (22): CCNG2, CDK6, CDKN2A, CLU, GAPDH, GAS2L1, HES5, HEY1, ICAM1, IER3, IFNB1, ITGAM, ITGAX, JUNB, KDM6B, MYC, RELA, RIPK3, S100A9, SPRY4, TP53, VIM
